Source: Rummagene, which extracts columns of genes from supplementary tables. Genes are given as human symbols even where the study used another organism, and not in the table's order.

Genes (7): SOS1 TSC2 ASXL1 SKP2 AHCY ITCH AP2M1
Column: MEC-31-252.nxml--Gene
Caption: or infection pathways or that are a family member of such a gene (Table **2**)  Candidate genes potentially involved in restricting the spatial range of TULV CEN.S and EST.S cladesSAHHITCHSNG3TSC2AP2M1ASXL1SKP2SNG2SOS1

Paper: PMC9298007
